Gene lists read by software from the paper's tables and supplementary files (Rummagene). Names were converted to human gene symbols, whatever the organism studied; row order is not kept.

Genes (5): CCL2, CCL3, IL10, IL4, IL6
Column: v1.xml-Table_1-Cytokine

Paper: PMC13621569
